Paper: PMC12866059
Source: Rummagene, which extracts columns of genes from supplementary tables. Genes are given as human symbols even where the study used another organism, and not in the table's order.

Column: v1.xml-Table_1-Unnamed_0
Genes (11): IL4, IL10, IL9, IL2, IL13, C3, IL17A, IL5, IL17F, IL22, IL6
